Paper: PMC8578013
Gene lists read by software from the paper's tables and supplementary files (Rummagene). Names were converted to human gene symbols, whatever the organism studied; row order is not kept.

Column: main.nxml--Gene
Caption: mapped onto different genes located on all 22 autosomal chromosomes. As shown in Supplementary **Table 2**  Top 10 CpGs in Module 1 associated with the general factor of psychopathologyFZD1ZBTB16GOLGB1ADPGKCOX7A2LRPLP2ASF1BDSTNTRAIPAGAP3
Genes (10): FZD1, RPLP2, COX7A2L, ASF1B, ADPGK, GOLGB1, TRAIP, AGAP3, ZBTB16, DSTN

Column: mmc1.xlsx-Suppl_Table_3-Unnamed_6
Caption: Multimedia component 1
Genes (172): RNF213, EHMT2, TRAIP, SHKBP1, ACCS, FKBPL, ADPGK, ARHGEF17, MFSD12, ARL4D, CCND1, SMCO4, NAA30, SNRNP35, AGAP3, RGL2, ACBD6, EXTL1, TNPO2, SYNJ2BP, NAPG, AS3MT, ATP8A2, FXR1, ST3GAL5, BTRC, INPP4B, FSTL4, NSMCE1, WDR37, ADAMTSL4, FBXL15, CD1D, HR, COQ2, ASF1B, ATP10A, DENND5A, CTSC, MIDEAS, LOXL1, CDC14B, RFC2, ALCAM, RPLP2, IDE, LOX, DYNLT5, GLRX2, SAP30, ZNF445, PANK1, DHX16, UBXN7, PHACTR2, COX17, PAK1, PTPN11, BHLHE40, EFHD1, COX7A2L, SPRY4, DR1, UBAC2, SFI1, PNN, PSME3, STARD3NL, STX16, MAD2L1BP, SELENOT, DSTN, CPNE8, EIF4B, DSN1, GAS2L3, YWHAQ, ATF7, PCGF5, DUSP28, MRPS31, RSRC1, FGF8, NCAM1, DYNC2I1, TMEM14B, OTUD7B, DAXX, PPP1R12A, ETV3, PEX39, VARS2, ARID3A, PPP5C, METTL21A, TIGD2, YPEL1, STK11IP, ARG2, BLTP3B, LTBP4, RAMAC, ABHD12, HINFP, FZD1, MTMR9, MRPS21, KLF5, RALGAPB, CSNK1G3, YTHDF3, E2F1, C5orf52, OSBPL8, CTPS1, S1PR2, THAP1, CXADR, UCP2, HNRNPA3, RFX1, NTPCR, SHF, ABCC8, EPHX2, CEP55, LTV1, NEU3, ZNF526, DDX21, CDK1, CCNE2, ETFB, CCDC90B, API5, GOLGB1, ZNF410, HVCN1, MRGBP, PCOLCE, SNAPIN, NAA40, CUTA, EFHC1, GRM8, REX1BD, CFAP92, PPP1R15A, APC, HYCC1, INPPL1, RWDD1, POLR2K, TRAF6, USP38, CC2D2B, NAAA, HSF2, CASC3, WSB2, ZSCAN23, KAZALD1, CIBAR1, CGAS, MRPS5, ACBD7, ZBTB16, MPV17, SLC26A11, KCTD7, SLFN11, HSPA1B
